Paper: PMC8466404
Gene lists read by software from the paper's tables and supplementary files (Rummagene). Names were converted to human gene symbols, whatever the organism studied; row order is not kept.

Column: cancers-13-04528.nxml--Gene
Caption: proteomic ranks of overexpressed genes and proteins in RMS (Table 1, Table 2 and **Table 3**)  Composite ranking of fusion-positive RMS-enriched cell-surface proteins based on combined transcriptomic and proteomic analysesCDH4SDK2MEGF10UBE2CEFNA5ARRB1CXADREPHA7NRCAMPCDH7IL4RNECTIN1PTPRDNRP2METITGA4CASKL1CAMKPNA2RCC2FMR1GAS1TTYH3QSOX2CDH15ARHGEF2FSCN1CD276EPHB4JAM3HMGB1MARCKSL1BCAMFASNHN1LMAPRE1PKACASDC2
Genes (37): ARHGEF2, ARRB1, BCAM, CASK, CD276, CDH15, CDH4, CXADR, EFNA5, EPHA7, EPHB4, FASN, FMR1, FSCN1, GAS1, HMGB1, IL4R, ITGA4, JAM3, KPNA2, L1CAM, MAPRE1, MARCKSL1, MEGF10, MET, NECTIN1, NRCAM, NRP2, PCDH7, PRKACA, PTPRD, QSOX2, RCC2, SDC2, SDK2, TTYH3, UBE2C
